Source: Rummagene, which extracts columns of genes from supplementary tables. Genes are given as human symbols even where the study used another organism, and not in the table's order.

Genes (7): RUNX2, IL6, CXCL8, CCL2, SOX9, COMP, CXCL12
Column: v1.xml-TABLE_1-Gene

Paper: PMC6415308
